Paper: PMC4530107
Gene lists read by software from the paper's tables and supplementary files (Rummagene). Names were converted to human gene symbols, whatever the organism studied; row order is not kept.

Column: NIHMS645124-supplement-1.doc-2-Gene_Symbol
Caption: marked synergy with a combination index of less than 0.1 (Fig. 5E, lower panels; **Supplemental Table S2**)
Genes (127): ABCA1, ACSL1, ACSL3, ADGRL2, AIF1, ANGPTL4, ANKH, ANKRD13C, ANXA3, APOC1, APOE, AQP1, ASPN, ATOX1, BEX3, BOC, C1QA, CAPG, CASP4, CAT, CBLN2, CD248, CD59, CD74, CDC20, CDH2, CENPE, CITED2, COL15A1, COL18A1, COL3A1, COL5A3, COL6A1, COL6A2, CPQ, CRIP2, CTSC, CTSH, CTSS, DCN, EFR3A, EGR1, EGR2, EIF2AK4, ENPP1, ESM1, FADS1, FBN1, FGF13, FHL1, FIBIN, FOS, GABBR1, GADD45A, GASK1B, GBP2, GNAI1, GREM1, H2BC15, HCK, HLA-DRB1, HLA-E, HLX, HMGN3, HSD11B1, IDI1, IFI44L, IFIT2, IGFBP3, IL33, IMPA1, INSIG1, ISG15, ITGB2, KLF10, LAMA5, LAMC2, LTBP1, LYVE1, MEDAG, MGP, MMP14, MMP2, MS4A7, MVD, NABP1, NID2, NREP, OGN, PCDH9, PDLIM2, PLA1A, PLAAT3, PLPP3, PMEPA1, POSTN, PRKAR2B, PSAP, PTGS1, PTGS2, PTN, RGS10, RHOB, ROBO2, RRAS2, SERPINE1, SERPINF1, SLIT2, SOAT1, SPHK1, SRGN, STAT1, STC1, STEAP4, SULF2, SYNM, TIAM1, TM7SF2, TNN, TNNC1, TPM1, TUBB2A, TUBB6, UBL3, VCAM1, VCAN, VLDLR
